Source: Rummagene, which extracts columns of genes from supplementary tables. Genes are given as human symbols even where the study used another organism, and not in the table's order.

Genes (5): ENPP3 DDX3X TTLL5 SEMA5A ULK2
Column: jcm-13-06539.nxml-Table_1-Gene; jcm-13-06539.nxml-Table_2-Gene

Genes (6): ARMCX4 NAA38 FLOT2 OR52K2 LRRC66 DDX3X
Column: jcm-13-06539.nxml-Table_5-RT-6736

Genes (7): CCL22 NOC4L DNAAF11 CDH19 SEMA5A CYP27B1 TNS2
Column: jcm-13-06539.nxml-Table_5-RT-7421

Genes (7): PCLO PIEZO2 KIF19 MYH11 HNF4A ENPP3 ATRX
Column: jcm-13-06539.nxml-Table_5-Unnamed_4

Genes (7): PDGFRB ILDR1 TNPO3 HIPK4 CLDN19 USP26 ULK2
Column: jcm-13-06539.nxml-Table_5-Unnamed_6

Paper: PMC11545914
